Source: Rummagene, which extracts columns of genes from supplementary tables. Genes are given as human symbols even where the study used another organism, and not in the table's order.

Genes (684): CYP1A1 NBEAL1 BOD1L1 ROMO1 DNAI3 POLE4 TMCC3 ABI3BP ZNF784 BGLAP SCN9A PLAG1 CHLSN CPLANE1 BEST2 ZNF593 RPS19 DNLZ UFSP1 OPRK1 SFN GPM6B TMEM208 KRTAP5-1 CHD9 IL32 DRAP1 PCLO PYGM FLRT2 GLIS3 MRPL54 AQP9 ZNF253 LSM7 ARHGDIG PAM16 ZNF91 IRF7 TMEM238 STEAP2 NECAB2 CLTB OGFR HECW1 PCDHGB7 SLCO1A2 NFATC2 PLBD2 RORA KLHL24 NDUFB7 TEX15 CYP3A5 CHRNA9 EP300 SCARA5 SH3PXD2A IFI6 ATP7B TBC1D8B UQCC3 DIXDC1 PSD3 LMBRD2 S100A5 EIF4EBP3 USP9Y NR1H4 CFAP73 WDR17 SLC22A31 MYO18A PPFIA4 SCD5 SDF2L1 PLA1A DDX60 ATP5F1D HAUS7 UBXN7 ATXN1 PTPRG SURF2 NICOL1 UBE2S SERINC5 ADAM22 RPS15 EP400 NAV2 LRP1 MUC5AC TMEM265 MUC16 PPP1R15A EMC9 CEP85L MAB21L3 PRG4 PCDHGB5 ZNF141 NAPRT NRIP1 SCO2 HMCN1 RC3H2 CXCL2 TFPT GALNT9 LNPEP EPHA5 JMY TBC1D3 ATOX1 GP1BB TRIB2 AMH IFIT1 RPL35 PDRG1 SPDEF DUSP23 DHX58 RRP1 MRTFB RFX7 SESN3 CGB8 KCNQ2 COPRS C11orf68 CXCL11 BST2 RALGPS2 ATOSA GADD45GIP1 TTLL7 PLCH1 LHX1 SPEN ZFHX4 ETV3 NUDT8 NENF TMEM63C TNIK SLC47A2 PLG DOP1A ABAT TAGLN HBQ1 DDIT3 JUN CP IFI44 PAPPA NSMCE1 SLC15A3 SHROOM2 CAVIN3 LAMA3 PLEKHJ1 CHCHD5 KRTAP5-2 GBP1 DPP4 TENT5A DEPP1 PLEKHS1 C19orf33 ATAD3B KLF9 AKAP12 MAST4 ADAMTS6 KCNC3 POTEM WNT4 OR2C3 PFDN2 FCGBP BCORL1 F5 BCL6 PTX3 RPS28 ANTKMT CCDC39 ZNF471 MESP1 NDUFS6 EIF6 ZNF827 TTC28 EEF1D FAT1 GOLGA6L10 GGTLC2 ITPR1 AURKAIP1 TRIR TMOD2 KIF5A NDUFA13 ATP2B4 CD37 PDZK1IP1 KMT2A IFIT3 LTB4R2 NCOA2 MT2A UQCC2 TANC2 TET2 BIK SLC7A2 ITGB3 TMEM160 ISG20 PCDHGA7 MAN1A2 ADGRE2 CXCL8 CELSR2 PGAP1 SLC9A2 CCDC186 NHS ANXA3 ENDOG EBLN2 GASK1B NAV1 HAGHL ANKRD2 REC8 MAN1A1 TNS1 CDH17 DOC2B FOSL1 LGR6 ATP7A SYNE2 GNG2 LGALS9B MRPS12 GNAO1 FGFBP1 FDX2 RREB1 NUDT1 PRRC2C LTB CDK19 KCNK12 CBL PHPT1 FNDC3A COMMD4 AP1M2 PHF24 GGTLC1 MYL6 REV3L OASL MX1 PIKFYVE NEU3 THSD7A FXYD2 CEMIP RIMBP3B MRPL12 ABCG1 OSMR LAMTOR2 CHGA HOXA6 HECTD4 NTSR1 IFI44L NDUFB2 DOHH DOCK4 TPRA1 ATG101 ARHGAP21 NUPR1 MYO9A LRRK2 BLTP1 BRMS1 SPANXC DCXR PLEKHM3 F2R SAA1 BMPR2 METTL26 CCNG2 LBP NPPA POLR2L FSBP MZT2B PARP10 RPL36 FOXD4L1 FBN2 NOTCH3 PMCH S100A4 VPS13A ADAM19 MINAR1 HELZ2 TTBK2 ETFB KAT6B RIGI CXXC4 AFF1 EBP SULF2 FRK BRAF MAGI1 ZBED2 SLC26A9 THRB MACF1 C5orf63 HRAS NCOA3 ARID4A PLAC8L1 PPP1R14B PCDHGA4 PET100 FLG ATP5ME JMJD1C ANKRD17 ANKRD65 OSGIN1 AFF4 HES4 SLC16A7 KMT2E VGF SYCE1L AMOTL1 C11orf96 AURKC CCR7 RAP1GAP2 ATRX UTRN CFHR3 LDLRAD2 PTGER2 NCR3LG1 ASTN2 L1CAM MZT2A ELOB TIMM13 TMT1A EXOSC4 RANGRF DNAH10 PRADC1 FBXL7 FMC1-LUC7L2 TRMT61A FGD6 TIMM17B CCDC107 TENT5B OAS2 RNF103-CHMP3 TBXAS1 MX2 GLIPR2 ATF3 MRPL55 MED12L TRAPPC5 ISG15 DDI2 NBPF20 MVD MRPS24 ARX ZIC4 IFNL1 NFAT5 RBM20 PQBP1 EDAR PADI3 IGF2R LRATD2 IFIT2 TRIM9 DGCR6 IFIH1 ZFHX3 SALL2 TLR1 LRRC26 MAOA CCDC12 TYMP TSR3 MRPL41 DUSP8 ABCA1 FMOD RIMS3 RPL37A C1QL3 STXBP5 LTBP1 CNTNAP3 EIF4G3 DISP2 HYI H1-4 KMT2C BMF WDFY3 NPM3 BCL11A GALNT4 ZNF763 SPRY3 CSF2 STIMATE-MUSTN1 CCDC167 CCL2 GLDN OAS1 YPEL2 IFI35 PCDHGA2 PTCH1 TASOR2 SNED1 UNC5D NBPF10 CRACD CPD TSPO ERN1 SAC3D1 CTU1 ZNF292 GAB1 SF3B5 WDR74 KSR1 RNF182 EDF1 BOP1 MEGF9 RBP5 ADD3 CIMAP1B ZMIZ1 EPSTI1 CIDEB CECR2 TSSC4 S100A2 PSMB9 HMBOX1 CCL5 UGT1A1 LST1 FOSB CDH1 SLC44A5 RASSF1 BCAS1 FGG SPANXB1 USP18 HBA1 HERC6 ELFN1 HERC5 REX1BD NCF2 PLSCR1 CENPX ARID5B NOVA2 IGFBP6 DTYMK MICOS13 PHLDA2 SLFN5 PPAN-P2RY11 ASXL2 CRYBG3 IFI27 SUCNR1 NOSIP MBD3 ADAMTS15 RSAD2 DICER1 TCP11L2 VCAN PCDHB5 DDIT4L RAPH1 NGF PCDHGC4 C14orf132 QTRT1 LAMTOR4 ROBO1 CMPK2 CX3CL1 ZBED6 SASH1 THAP3 AR ZNF428 PPAN PLCXD2 GLCCI1 EGFR ONECUT2 TPGS1 ZBED3 FOXN3 MRPL23 ATP6V1G2 STAC3 REL JOSD2 LOX MBD5 CDON KMT2D CFP IRF9 ANAPC11 APOE EGR1 RPL13 MRPL27 LCA5 CCDC85B PXDN BRWD3 FBXW10 SLIRP CPEB4 MVK SIVA1 PCDHA4 SPINT1 ARL5B FYB1 ABTB3 RPS19BP1 ARHGAP32 TCAP EXOC3L1 BBX PCDHGB3 PAXX S1PR1 NDUFA11 ZFP92 PLD1 PIK3IP1 SETBP1 ZFAND2B ZNF787 FOS FAM174C GOLGA8O RBM44 CCDC144A ZBTB26 NHSL2 FAM171B ZNHIT2 PARP12 TP53INP2 ZFHX2 ANKRD1 VGLL3 NDUFAF8 IGFL1 CHD6 DOCK11 TRO AHNAK2 SV2A SLC27A5 FMN1 TIMM10 ABCA12 TEDC1 GRHL3 RERE SHC2 IFITM1 CACNA1G HSPG2 BAD BCL7C SORBS1 ASH1L NPW CCDC61 CTH KLHDC7B PCDHB14 UQCRQ UPK3BL1 COX4I1 NTHL1 TSHZ3 C1orf122 AHCYL2 IGFBP1 BATF2 FBN1 ZMAT3 PCDHAC1 CFI IFI27L1 SLC6A16 HINT2 GPRIN3 DRD4 TNFRSF12A S100A3 HRNR FAM151A NAA38 ZSCAN12 PIEZO2 TP53INP1 XAF1 FN1 ANK3 PCDHB13 PCDHA12 STC1 MED13L UNC13A MCRIP2 PLCB1 PSME2 PLAAT4 ITPR2 CACNA2D1 TC2N NDUFS7 RPS21 BTBD8 BRICD5 WNK1 SYT1 GLI3 CEP350 PRLR CLIP3 COPS9 SRSF5 RRP9 ITGA2
Column: 41467_2018_4815_MOESM4_ESM.xls-Supplementary_Table-2_DEG_lists-Symbol
Caption: 694 differentially expressed genes (DEGs) were detected in Sh-CCAR1L vs. control cells (45.68% up-regulated, 54.3**2**)  Supplementary Data 2

Paper: PMC6018636
